Paper: PMC13593926
Gene lists read by software from the paper's tables and supplementary files (Rummagene). Names were converted to human gene symbols, whatever the organism studied; row order is not kept.

Column: EXP2-9999-0-s001.docx-1-Gene_name; EXP2-6-70222-s001.docx-1-Gene_name
Genes (9): RGS1, TOPBP1, TUBB4B, PARP16, AMBRA1, FBXL12, NPM1, PNLDC1, MAP3K20
